Paper: PMC8672249
Source: Rummagene, which extracts columns of genes from supplementary tables. Genes are given as human symbols even where the study used another organism, and not in the table's order.

Column: jast-63-6-1376.nxml--Gene_symbol
Caption: list for the custom RT2 Profiler PCR Array in this study is presented in **Table 1**  List of primers specific for porcine cytokines and their characteristics as analyzed by real-time PCR1)IFNA1IFNGIL6CXCL8IL10TNF
Genes (6): CXCL8 IFNA1 IFNG IL10 IL6 TNF
